Source: Rummagene, which extracts columns of genes from supplementary tables. Genes are given as human symbols even where the study used another organism, and not in the table's order.

Genes (108): TEX10, DSEL, RNMT, DBT, TPR, STK17A, PCNT, TMEFF2, MC2R, NDUFA10, FBXO15, INHBA, POFUT2, S1PR1, NABP1, LSS, ADGRB3, TAS2R4, PLPPR4, STAT1, GLS2, AMY1A, DPH5, SPIRE1, STAT4, DIP2A, DOK6, MC5R, TRMT1L, MYO1B, COL18A1, EXTL2, VAV3, SOCS6, MSANTD3, SLC35A3, HECW1, SASS6, CD226, AHRR, NTNG1, HMCN1, SEH1L, CAVIN4, DPYD, PCDH18, AGL, FRRS1, PSMG2, C18orf63, YBEY, PSMA2, PDC, EGFR, HAAO, HDAC4, RTTN, MIMS1, PLPPR5, LDLRAD4, CDH19, SNX7, BLVRA, SLC71A1, CAVIN2, CEP192, FTCD, PDCD6, SLC30A7, PTPN2, MRPL32, LRRC39, CEP76, KMO, OLFM3, CDC14A, AMY2A, EXOC3, GPR88, S100B, PLA2G4A, COL6A2, C7orf25, SLC7A11, GLI3, CDH7, TMX3, CCDC102B, TPK1, TRMT13, NETO1, CYB5A, COL6A1, VOPP1, SEC61G, IVNS1ABP, ADARB1, SWT1, SLC19A1, PTGS2, RNPC3, TIMM21, ITGB2, RTCA, CBLN2, LANCL2, PALMD, C21orf58
Column: mmc2.xlsx-TableS5-Unnamed_3

Genes (94): PARD6A, VWF, SCG3, HERPUD1, RHNO1, NLRC5, PLLP, AKTIP, CHPT1, TMOD3, TIPE3, RPGRIP1L, FOXJ2, CCT8, MIX23, PARP12, ARL2BP, CPNE2, RBL2, PHC1, MFAP5, CHD9, RSPRY1, PRMT8, CSTA, FKBP4, TAS2R4, CSTB, KCNA5, MAPK4, CD86, NTF3, GNPTAB, RIMKLB, GLDN, NANOG, CETP, FGF23, SLC2A14, LTN1, MYO5A, GNB5, MTPN, TMOD2, M6PR, ADAMTS5, AICDA, WASHC3, USP16, SEMA6D, FAR2, RANBP10, MYBPC1, BCL2L10, ADAMTS1, ENKD1, CYP19A1, DRAM1, CX3CL1, TSPAN9, FOXM1, MYO5C, NECAP1, TULP3, PSME3IP1, HEMK2, CD9, CASR, CCND2, CCDC91, TEAD4, SPIC, FAM180A, PTN, RWDD2B, CHRM2, SLC10A2, LYSMD2, FERRY3, PMCH, DGKI, ANO2, LEO1, IGF1, NUP37, AP4E1, PARPBP, FGF6, ITFG2, TOX3, TBXAS1, NDUFA9, NLGN4Y, CCL17
Column: mmc2.xlsx-TableS5-Unnamed_11

Genes (307): GLMN, NRBP2, RNMT, PYCR3, ETV6, GLG1, TATDN3, GCLM, CDC20, ANO2, LRRK1, SYNM, ST6GALNAC3, ANGEL2, MPL, ATP7B, SLAIN2, IL17D, CDH7, RNPC3, EPHX4, VGLL3, DRAM1, CTRB2, RAPGEF5, ACTN2, SF3B3, ADAM11, MANSC1, MSX1, AQR, CHPT1, PTPRF, IVNS1ABP, TMX3, PLXDC2, IGF1, GOSR2, DAD1, TLK1, MYO3B, PARPBP, SCRT1, NANOG, GFUS, THSD1, EVC, MIMS1, EVC2, PHOSPHO2, LEO1, MEF2A, AGRP, TPPP3, ARHGAP39, PPFIA1, SLC12A1, PMCH, CPAP, RD3, TIPE3, NEK5, PSMG2, EVI5, NEK3, VASH2, GAD1, DIPK1A, PRMT8, FLVCR1, LDLRAD4, CBLN2, NENF, MTR, NSF, GJC3, BHLHE22, GJD2, MRPL19, NETO1, PARP4, FOXJ2, CORIN, AP4E1, MPHOSPH8, GPNMB, SZT2, CCDC43, HYCC1, FRYL, DPH6, DCAF17, TMOD3, PTGS2, IGF2BP3, IGF1R, RYR2, SOCS6, WDFY2, CRYL1, YTHDF3, MFAP5, RPS6KC1, ZAR1, ST3GAL2, FKBP4, MC2R, FOXO1, SEMA6D, PGPEP1L, JAKMIP1, DR1, MALSU1, ITFG2, CREBL2, AMY1A, KLHL7, HYDIN, GJB6, SELENOS, SACK1H, TIGD5, MTSS2, CCDC18, ASB7, TMOD2, M6PR, KDM4A, OPN5, ADAMTS17, ZC3H3, GJA3, EEF1AKMT1, CD9, CNTNAP2, TMEM170A, TMEM272, MYEF2, MRPS31, NECAP1, WDR59, ALG11, MTF2, KCTD19, TPR, INTS7, CEP76, BCL2L14, HSD11B2, SLC10A4, ELOVL1, GLDN, SLC2A14, PRKD1, FOXM1, SLC25A15, CD86, MALRD1, CEP192, PDC, SPIRE1, NOVA1, LRP6, RPL5, TEC, BTBD8, CHSY1, EEF1D, SPG21, CD2AP, STAB2, PDPR, SP5, CMTR2, CRMP1, FHOD1, PCSK6, PAH, ATF3, NSL1, TRAF5, TIE1, DUSP16, CERS3, RCOR3, ALDH1A3, CYTL1, SETD6, HMCN1, CD226, BRDT, SEH1L, DOK6, FOXG1, ST3GAL3, TSPAN9, GGH, PIF1, MEIOC, SHANK2, ASCL1, PLA2G4A, TPK1, STXBP6, COG4, STK32B, RIMKLB, GNPTAB, RFWD3, GOT2, TTPA, CNTNAP5, SSB, SCG3, SLC30A1, NRXN1, NSUN6, RHNO1, XPO4, WNT9B, ZC3HAV1, DSEL, NKAIN3, VPS36, LRRC28, IL6, WNT3, NUP37, WASHC3, CYP19A1, LPP, RPAP2, BATF3, ARL5B, CYP7B1, KLHL23, RTTN, NAPRT, FA2H, CFDP1, ATP6V0D1, CCDC102B, CADM2, LYSMD2, SWT1, FNBP1L, CALB2, ACTC1, CTXN2, C1orf210, CFAP144, MED8, TOMM7, MC5R, PUF60, TMED5, SLC24A5, MLKL, CNOT1, NTF3, ZNRF1, PHC1, BORCS5, SLC38A7, TMEM125, CTTN, VWF, CKAP2, ANKDD1A, PTPN2, KCNA5, CFAP57, AICDA, NUP42, HYI, GFI1, NIPAL1, TEAD4, GTSF1, LPGAT1, GORASP2, CHRM3, LINS1, ATP10D, TULP3, TRMT1L, GJB2, BCAR1, METTL5, ZNF770, VAC14, PPIG, LYSMD4, METTL8, NEK2, SNRPA1, SLC9A5, IFT88, CNGA1, PACC1, CDH19, NFXL1, PPP2R5A, PTCHD4, EBNA1BP2, PSPC1, DTL
Column: mmc2.xlsx-TableS5-Unnamed_15

Genes (252): CHRM3, BLVRA, CHD9, GFUS, STK17A, RBL2, RYR2, CLDN20, POFUT4, PHC1, SERGEF, DSEL, EBF3, TOX3, STXBP3, PALMD, SRP54, SLC2A14, TULP3, INHBA, KCNMA1, AMDHD2, CDH7, RFX4, AGL, HNF4G, SEH1L, SYNPO2L, VAV3, CADM2, NTNG1, DBT, SLC25A24, CSRNP3, IFT140, NELFA, VWF, GDAP1, PDC, ARHGAP39, LRRC39, MIMS1, EGFR, TMX3, PCDH10, ZFHX4, SLC7A11, SAAL1, SCRT1, ASCL1, STAB2, STK39, NTN3, TIAM2, MC2R, RNPC3, NTF3, RNMT, RBM17, CDC14A, CAMK2G, RIC8B, CCND2, PLPPR5, SPTSSA, SFMBT2, MFAP5, PSMA2, THAP5, LDLRAD4, LTN1, RHNO1, ANXA7, EEF1D, DNAJB9, AICDA, USP16, SLC35A3, DLG5, KCNA5, BRINP3, CERS6, CD86, GALNT3, CRAMP1, LRMDA, SPIRE1, PDLIM1, SUGCT, RTTN, VGLL3, M6PR, RWDD2B, NDUFA9, CCDC102B, USP54, EIF3F, POLR3B, ZSWIM8, CEP76, HEMK2, TIGD5, ADGRG6, TTC21B, CEP192, CD226, NICOL1, TFB1M, NOVA1, LAMA1, DPH5, CDH19, HIVEP2, ARHGAP28, AIG1, FGF6, ADAMTS5, POLR3A, CBLN2, PUF60, EAPP, AMY2A, WDR47, PTGS2, CCDC91, SASS6, NUAK1, ACTC1, CAMSAP2, IGF1, ABCA3, CFL2, SLC71A1, TPK1, TRMT1L, PLPPR4, B3GALT1, DOK6, NRBP2, MGMT, IVNS1ABP, FRRS1, GLRX3, IL2RA, SACK1H, TPR, EGLN3, TCP11X2, CKAP4, JPH1, AVPR2, PPP3CB, VTA1, FAR2, SWT1, S1PR1, HAUS3, PFKFB3, MXD4, ABCC8, PYCR3, CRISPLD1, AKAP6, VOPP1, TMEM204, ZMIZ1, RTCA, HECW1, IMMP2L, GLI3, TELO2, FOXM1, PNPLA8, PARPBP, TPH1, PLA2G4A, NMBR, SORBS1, RNPS1, PCDH18, NECAP1, ACTN2, PEX2, TAS2R4, TEAD4, PAH, HMCN1, ANO2, PMCH, SEC61G, CD9, GPR88, C7orf25, KHDRBS3, TRMT13, TBC1D24, ZNF770, FAM177A1, RPGRIP1L, SNX32, MYOZ1, ITFG2, PTPN2, NPAS3, GALNT18, ABTB3, OLFM3, STXBP6, SCN9A, PRMT8, TMEM263, FOXJ2, MC5R, FKBP4, FTL, RIMKLB, CCT8, AQR, KCNC1, NOX3, RPS24, CHCHD1, ATP6V0C, NAPRT, MTERF2, NETO1, TSPAN9, PSMG2, SOCS6, CLCC1, FGF23, NANOG, GPSM2, CRY1, DDX59, FERRY3, USH1C, EXTL2, LANCL2, FOXG1, PI15, HENMT1, ZC3H3, MRPL32, FUCA2, SLC30A7, AMY1A, GJD2, ASPNAT, AKTIP, MYOD1, MTR
Column: mmc2.xlsx-TableS5-Unnamed_19

Genes (116): BDNF, TIGD5, HEBP2, ARHGAP39, SLC30A7, G6PC2, TRMT1L, NAV2, BMP4, SGPP2, LEUTX, CDH9, SLC5A12, EEF1D, BBOX1, SCN2A, PRPF39, FRK, FANCM, GFUS, S1PR1, SLC25A24, CERS6, TLR3, FAT1, ACSL3, EXTL2, NAPRT, HS3ST5, SCN3A, HMCN1, VAV3, BLVRA, SLC17A6, PCDH18, CADM2, RNPC3, KLHL28, LIN7C, DPH5, MTNR1A, C7orf25, GLI3, FIBIN, TAS2R4, LANCL2, CALHM6, CSRNP3, PYCR3, FANCF, TPK1, TTC21B, CNTNAP2, STK39, ZC3H3, MOGAT1, STK17A, VOPP1, EGFR, NRBP2, FKBP3, PLA2G4A, ATPSCKMT, SEC61G, EPHA4, PTGS2, PSMA2, BRINP3, NELL1, ANO5, CDC14A, SWT1, AMY2A, LGR4, SCRT1, SLC6A5, NTNG1, GALNT3, PUF60, GAS2, CYP4V2, CFAP90, SPC25, NT5DC1, ABCB11, PDC, KIF18A, FARSB, FASTKD3, IVNS1ABP, SEMA5A, HECW1, ADCY2, SACK1H, MIS18BP1, F11, GPR88, OLFM3, ANO3, MTRR, FAM149A, SBK2, TOGARAM1, PRMT3, SCN9A, DHRS9, AMY1A, TPR, CDH10, MRPL32, SLC7A11, SVIP, CCT5, PDE10A, PAX3, B3GALT1
Column: mmc2.xlsx-TableS5-Unnamed_23

Genes (102): HECW1, COLEC11, MSANTD3, TTLL7, SEH1L, LDLRAD4, CDC14A, HMCN1, DOK6, DBT, TRAPPC12, ABITRAM, TPR, EZH2, CBLN2, PLA2G4A, CDH19, ATG7, SASS6, AHRR, ADGRB3, PSMG2, FBXO15, EXOC3, SOCS6, CEP76, TUBB6, TPK1, TEX10, SCN9A, SLC6A11, TTC21B, LRRC39, PTGR3, CCDC102B, GABBR2, CEP192, SEC61G, RTTN, SLC39A6, ABCB11, CYB5A, IVNS1ABP, STK39, SPC25, SPIRE1, AMY2A, CDH18, PTGS2, S1PR1, ERP44, INHBA, MC5R, CTNNAL1, PDGFD, NETO1, GPR88, B3GALT1, SUGCT, CDH7, CNTNAP2, CIDEA, STK17A, MC2R, CDH10, EXTL2, VAV3, SLC6A1, CSRNP3, PTPN2, RNPC3, BLVRA, PDCD6, VOPP1, TAS2R4, TMX3, CAVIN4, AFG3L2, CD226, MRPL32, CDH9, RNMT, PRELID3A, PDC, CUL1, TRMT1L, LANCL2, EGFR, DSEL, HRH1, AMY1A, C7orf25, DPH5, SWT1, ZNF516, NTNG1, RPS7, MIMS1, PSMA2, OLFM3, GLI3, GALNT3
Column: mmc2.xlsx-TableS5-Unnamed_27

Genes (220): NETO1, FDXACB1, MRPL32, TPR, CERS6, ANO5, G6PC2, HHLA1, FGB, SCIN, ETV1, DIPK1C, DGKB, ADCY1, SLC30A7, GALNT3, MIMS1, NCAM1, IGFBP3, CEP192, CPZ, SVIP, CDH19, MTNR1A, AGR3, BZW2, TRIM2, SPATA17, ADGRB3, RTCA, C18orf63, CNDP2, MC2R, AFAP1, CHRM3, TOGARAM1, FAM149A, GLI3, SLC5A12, BDNF, VOPP1, SLC35A3, SEC61G, AFF2, ABLIM2, LDLRAD4, CCDC102B, SASS6, KHDRBS2, RBM46, MC5R, FANCM, PRMT3, PLRG1, AGR2, FAT1, CYP4V2, HSPB2, SOCS6, FKBP3, P2RY8, LANCL2, USH2A, TRMT13, BBOX1, EVC2, DSEL, FBXO15, GAS2, AFG3L2, SDHD, CYB5A, CDH18, CFAP68, DLAT, CRPPA, ANO3, HTRA3, FAM184B, MEOX2, LDB2, CIDEA, QDPR, CADM2, RRP15, SEH1L, EXTL2, KLHL28, STK39, DOK6, ADCY8, TTC21B, CYTL1, AHR, SLC71A1, TMEM106B, RAMP3, MSX1, HECW1, AGL, CLRN2, CDH10, TEX12, AGMO, LRRC39, DBT, PLA2G4A, INHBA, GPATCH2, EVC, SOSTDC1, S1PR1, IVNS1ABP, TSPAN13, NCAPG, LGSN, CUL1, IGFBP1, MND1, IMPA2, TMX3, ARL4A, RNMT, SCN9A, PRELID3A, CSRNP3, MED28, LCORL, GBE1, RTTN, TAS2R4, PRPF39, GUCY1A1, AKAP17A, AMY1A, SLC6A5, BCO2, ESRRG, TIMM21, ABCB11, B3GALT1, MPPED2, C11orf52, SH3TC1, SLC17A6, BLVRA, OLFM3, PTPN2, TNS3, CRYAB, FANCF, GPR88, TMEM131L, PDIA4, EZH2, MIS18BP1, EGFR, STX18, HMCN1, TPK1, NELL1, LIN7C, FMR1, CEP76, ASMT, NCAM2, SFRP2, C7orf25, CNTNAP2, F11, KCNQ3, NPY2R, SPIRE1, STK32B, PTGS2, RNPC3, CDH7, KIF18A, CD226, PSMG2, SPC25, LAP3, GPR78, STK17A, CDC14A, PDC, DIXDC1, FIBIN, GNAL, RYR2, MPPE1, DPH5, SWT1, TRMT1L, PSMA2, IDS, IL18, LGR4, CBLN2, PTS, LRAT, FGA, KCNA4, ARL14EP, ZBED1, ANKMY2, SLITRK2, ACOX3, FGG, HMX1, TUBB6, HEBP2, FSHB, JAKMIP1, ADRA2C, TRMT44, TMEM185A, CRMP1, SLIT2, PIH1D2
Column: mmc2.xlsx-TableS5-Unnamed_31

Genes (172): NETO1, PLA2G4A, IFT140, SOSTDC1, ZMIZ1, NTN3, LRRC4C, SASS6, ADCY1, STX18, SEC61G, IL18, HTRA3, TELO2, CDH10, AGMO, CUL1, IGFBP3, CRYAB, DSEL, RNMT, EIPR1, CD226, IVNS1ABP, MEOX2, MC2R, CDH19, MYOM2, HSPB2, FRRS1, CPZ, SPC25, EVC, TUBB6, PRELID3A, GLI3, AMDHD2, CERS6, TRMT13, RPS24, RNPS1, ARHGEF10, CSMD1, FASTKD1, DPYD, ETV1, CRPPA, ADRA2C, SPIRE1, DPH5, SLC35A3, CYB5A, AGR2, MC5R, TIMM21, CFAP68, OLFM3, CNTNAP2, PDC, DGKB, FBXO15, GPC5, ANKMY2, AFAP1, RNASEH1, SLC30A7, DLG5, NSG1, EZH2, ATP6V0C, HMCN1, EGFR, TEX12, PLPPR5, HMX1, ACOX3, PTPN2, DLAT, AGL, C18orf63, C11orf52, POLR3A, AFG3L2, LDLRAD4, KBTBD11, ADI1, PALMD, SUGCT, RNPC3, PLPPR4, S1PR1, GBE1, MRPL32, LRMDA, PTS, PTGS2, SH3TC1, FDXACB1, LRRC39, SOCS6, ABLIM2, TBC1D24, MPPE1, CIDEA, PIH1D2, PSMG2, MIMS1, CBLN2, LANCL2, INHBA, TMEM204, PSMA2, MPLKIP, IGFBP1, CEP76, EXTL2, NCAM1, GPR78, TSPAN13, G6PC2, CEP192, SEH1L, TRMT1L, DBT, PDIA4, CYTL1, MSX1, SNX7, B3GALT1, TPK1, IMPA2, GPR88, BZW2, TRMT44, ABCB11, BBS5, CCDC102B, STK39, DOK6, KLHL41, DHRS9, TNS3, DIXDC1, VOPP1, CDH7, C7orf25, TMX3, CRAMP1, SWT1, CRMP1, RTCA, EVC2, BLVRA, RAMP3, HECW1, BCO2, STK32B, RTTN, SLC71A1, KCNMA1, CADM2, TPR, RPS7, TRAPPC12, CDC14A, STK17A, SDHD, LRP2, COLEC11, TAS2R4, AMY1A, GNAL
Column: mmc2.xlsx-TableS5-Unnamed_35

Genes (212): TOGARAM1, SEH1L, RNPC3, CSTB, CDH19, DIP2A, IRX2, STAT4, B3GALT1, FPGT, PCDH18, FGF6, PRELID3A, C21orf58, IMPA2, PTGS2, NTF3, CIDEA, PRPF39, VWF, EGFR, TMEM108, TPR, TNNI3K, PPP1R12A, KLHL28, DPH5, NANOG, TRMT1L, MRPL32, C7orf25, TSPAN9, TIGD5, EXTL2, CYP4V2, TEAD4, TUBB6, GCNT3, CBLN2, MIS18BP1, STAT1, ACAD11, NETO1, CDH9, PSMG2, FKBP3, BEND6, DSEL, RORA, BRINP3, NDUFA9, POFUT2, COBL, MYO1B, SACK1H, TAS2R4, ANXA2, CCND2, ZNF451, PSMA2, GLS2, SOCS6, MIMS1, SLC7A11, CD9, FAT1, LSS, COL18A1, SYNE3, PRMT8, ARHGAP39, PYCR3, PTHLH, ABCB11, TENM4, STK17A, SCRT1, COL6A1, TLR3, NEGR1, CSTA, G6PC2, TPK1, SCN3A, SCN2A, FGF23, MC2R, GNAL, UBA5, CAVIN2, GFUS, KMO, MC5R, CDH10, CEP76, MTNR1A, CTH, PLA2G4A, CD226, ADARB1, AFG3L2, FKBP4, FOXJ2, SPC25, RAB23, TMX3, NDUFS6, OTUD7A, SWT1, GLRX5, KHDRBS3, VAV3, BDKRB1, RNMT, FTCD, SPIRE1, RIMKLB, CEP192, PAWR, IRX1, DOK6, PDC, TMEFF2, LANCL2, FOXM1, ZC3H3, F11, ACKR4, AK7, GALNT3, BNIP2, AICDA, NABP1, LRRC40, SRSF11, FAR2, LDLRAD4, MPPE1, CCDC102B, HEBP2, BMP4, ITGB2, C14orf132, IVNS1ABP, PHC1, SYT1, ANKS6, ANO2, ATG2B, M6PR, OLFM3, HECW1, NDUFA10, S1PR1, EEF1D, MFAP5, AMY1A, GALNT12, VOPP1, CERS6, HDAC4, CD86, HMCN1, RTTN, NRBP2, SCN9A, OLFM4, KLF13, IRX4, BAG2, TRPM1, CDH7, CASR, FANCM, ICE2, CSRNP3, CCDC91, NAPRT, GTF2A2, COL6A2, SEC61G, PUF60, NTNG1, PTPN2, STK39, TULP3, ITFG2, SLC25A24, PCNT, SLC2A14, CDC14A, ZRANB2, S100B, YBEY, RHNO1, FAM149A, CDH18, TTC21B, PCDH10, PRIM2, KCNA5, SLC30A7, SLC19A1, PTGER3, GSKIP, LRRC7, DNAJC13, DST, BLVRA, FERRY3, NECAP1, BDKRB2
Column: mmc2.xlsx-TableS5-Unnamed_39

Genes (271): SPRED2, IVNS1ABP, C7orf25, ZFYVE9, SPIRE1, CIDEA, GTPBP4, FANCM, KLHL23, G6PC2, SVIP, CC2D1B, CDH9, FSHB, ZNF395, SACK1H, C18orf63, PLPP3, PSMG2, CYP4V2, OSBPL9, TPR, CZIB, GLRX5, CNRIP1, ATPSCKMT, TDRD3, SOX5, GOLT1B, ROPN1L, DOK6, KIF13B, MYSM1, FBXO48, MAGOH, PSMA2, MSRA, SPC25, DHRS9, YIPF7, SLC1A7, SCRT1, ANO3, CEP76, AMY1A, SCN9A, LGR4, APLF, MPPE1, SASS6, SLC17A6, KIF18A, STK17A, SSB, CERS6, TRMT13, LRP8, LEUTX, IMPA2, METTL5, PPIG, C1D, INTS9, BLVRA, MEIS1, BTF3L4, PHOSPHO2, GLI3, CADM2, CDC14A, JAKMIP1, PRELID3A, MSX1, FBXO15, C8A, FKBP3, OMA1, SEH1L, PTGS2, HMCN1, FAM149A, COMMD8, RPS7, SNRNP48, MIMS1, ORC1, DNAAF10, COA7, F11, KLHL28, GABRG1, HEBP2, PPP3R1, BBOX1, LDLRAD4, TAS2R4, EXTL2, TPK1, PNOC, DSEL, EPS15, NCAM2, C14orf132, CD226, C8B, BMP5, CDH10, VAV3, BDNF, ARL14EP, NELL1, CDH19, AFG3L2, FYB2, RECQL, FAT1, S1PR1, COLEC11, CDKN2C, SLC35A3, NRBP2, RNPC3, NRDC, SLC5A12, TTC21B, ZYG11B, SLC71A1, LANCL2, NTNG1, CEP192, CUL1, GABRA4, DBT, CYB5A, CCDC102B, EXTL3, ELP3, NAV2, BBS5, JUN, PTPN2, TIMM21, DAB1, DUSP16, CRMP1, ARHGAP39, CBLN2, SEMA5A, RTTN, MYO3B, GUF1, FZD3, VOPP1, B3GALT1, GAS2, PRPF38A, PLEK, GABRA2, MARCHF6, SCP2, NAPRT, ADI1, GPR19, LRP6, NCOA1, RAB3B, CNTN5, OLFM3, MTRR, HMBOX1, HECW1, DST, ETAA1, CCT5, EVC2, FBXO16, MC5R, PDC, CREBL2, PUF60, BORCS5, SEC61G, RNASEH1, BDKRB2, ADGRB3, MC2R, SBK2, TOGARAM1, TRAPPC12, PCDH17, LIN7C, STK39, DIAPH3, DPH5, INHBA, DIP2C, ADARB2, NETO1, MANSC1, TUBB6, GALNT3, TMX3, ZC3H3, SLC30A7, CNTNAP2, CYTL1, BCL2L14, FASTKD1, HOOK1, EEF1D, LRP2, PRPF39, ETV6, MTNR1A, BCAT1, TXNDC12, EGFR, ABCB11, ARHGAP42, SLC6A5, CDKN1B, FAF1, SYNE3, GFUS, KLHL41, GPR88, TIGD5, EVC, FANCF, MPPED2, ADGRB1, PCSK2, SHISAL2A, RNF11, PYCR3, SOCS6, PRKAA2, GNAL, TSNARE1, HMGCLL1, FIBIN, GNPDA2, CDH7, PLA2G4A, PNO1, FGGY, TTC39A, RTCA, TRMT1L, MRPL32, PROKR1, WDR37, GPC5, SWT1, KHDRBS3, MIS18BP1, GPX7, TUT4, STK32B, ANO5, LRRC39, LARP4B, PRMT3, KCNA4, ECHDC2, CPT2, SUGCT, BFSP1, RNMT, PODN, TACSTD2
Column: mmc2.xlsx-TableS5-Unnamed_43

Genes (120): CRYAB, MTMR10, MND1, SLC2A14, TAS2R4, CCDC127, FGF6, DRC5, FLRT2, CD9, TRAPPC12, BZW2, ESRRG, PDE10A, BTBD9, COLEC11, KCNK5, POFUT2, SGPP2, BLVRA, IL18, MCEE, TMX3, CCDC91, TWIST2, CYB5A, MYO1B, RAB23, DST, GTF2A2, FIBIN, DIPK1C, RTTN, VOPP1, NDUFA9, TRPM1, DSEL, SLC17A6, FAR2, ANO3, PRMT3, MIMS1, BBOX1, FBXO15, BMF, CAP2, MRPL14, FGF23, FOXM1, KCNK17, TMEM131L, CCDC167, YBEY, COL6A1, PTPN2, ANO5, CBLN2, RIMKLB, MC2R, TRIM2, NTF3, PRMT8, SLC35B2, ACSL3, GLO1, NETO1, SLC6A5, GPATCH2, FAM8A1, GPR176, MPPE1, CEP76, DACH1, OTUD7A, RPS7, SRP14, FERRY3, SLC6A19, COL6A2, NABP1, GAS2, MRPL32, SLITRK6, RAMP3, SPIRE1, NELL1, RAPGEF2, STK17A, CDH19, SEC61G, PIH1D2, S100B, ANXA2, FSIP1, C21orf58, AFG3L2, KCNA5, GLS2, NFKBIE, SLITRK2, MDGA1, RORA, MOGAT1, SLC6A18, IDS, COL18A1, BNIP2, CD226, AARS2, HECW1, RBM24, CNTNAP2, ADGRL3, NCAM2, ADARB1, KMO, APBA2, CUL1, FDXACB1, ICE2
Column: mmc2.xlsx-TableS5-Unnamed_47

Genes (143): SORT1, CAMK2D, NSD3, GABBR2, CLTCL1, RELA, ELP3, RAMP3, ZNF384, ACACA, GRIK2, MEIS2, GPR61, TCERG1, AMIGO1, MAPK13, ERLIN2, MSANTD2, REEP2, CERS6, DENND1A, TCIM, HSF4, TMTC3, MYT1L, PPIL1, STK32A, PLPP5, IGSF21, PSMA5, KITLG, AHCYL1, WSCD1, ADGRA2, KLHDC7A, GSTM3, STAG2, RSPH14, SLC5A1, NTNG1, AMPD2, DPF3, TACC1, SGCZ, DPH6, ZNF302, ST18, GFPT1, CORIN, PLXDC2, HEPACAM, ZNF516, CNTNAP5, TRAPPC12, DPP10, SYPL2, PGR, FGFR1, TSNARE1, DGKB, ECSIT, CELSR2, FAM149A, F11, ADGRD1, GRID2, LZTS1, HMBOX1, TANC1, ADGRL2, ACP5, RAD23A, CNN1, PLPBP, SLC18A1, KDM3B, GPHN, SLC25A1, PTPRB, PPP2R2B, CDH10, DRAP1, RNF122, PLCH2, CSMD1, STX2, TTI2, ADI1, ING4, LRAT, EPS8L3, INHBA, STK39, HIC2, TBC1D22B, GABRG1, ADGRG6, SMARCA4, MSRA, CDC42BPA, RAPGEF4, ADCY1, MARK2, NFIX, CSF1, SLC44A5, EIPR1, ASCC3, STXBP6, HOXC6, ANTXR1, ELOF1, SLC37A2, RNASEH1, SDF2L1, GATAD2B, DLGAP4, LHX8, NEDD8, ZNF703, WDSUB1, CYP4V2, TMEM18, LRMDA, TRADD, HMCN1, CDC23, MAPK14, NRXN3, SEMA5A, BAZ2B, EGR1, ATP6V1B2, SNAP29, LETM2, DNAAF1, HSDL1, PLEKHA2, FBXL8, GSTM2, MAK16, BRPF3, JAKMIP2
Column: mmc2.xlsx-TableS7-Unnamed_3; mmc2.xlsx-TableS8-Unnamed_27

Paper: PMC12683124 (part 1 of 2)
